Paper: PMC6290993
Gene lists read by software from the paper's tables and supplementary files (Rummagene). Names were converted to human gene symbols, whatever the organism studied; row order is not kept.

Column: v1.xml-Table_1-Nr
Genes (6): C2, C3, C4A, C5, C6, C7
